Paper: PMC4344205
Source: Rummagene, which extracts columns of genes from supplementary tables. Genes are given as human symbols even where the study used another organism, and not in the table's order.

Column: pone.0117658.s005.xlsx-Sheet1-Method_1
Caption: method in an actual production system, we would learn from the entire data set. **S5 Table**  Lists of the 150 features extracted by ReliefF for Methods 1 and 2 and for 5 year, 10 year, and 15 year prediction.(XLSX)  Click here for additional data file
Genes (141): AASDH ACADM ACBD6 ACTL6A AFF3 AFTPH AGT AKAP11 AMH ANGPTL2 ANHX AP4S1 ARHGEF15 ARL8B ATP5MC2 ATP6V0A4 BCL2L13 BDP1 BLOC1S1 BNIPL BUB1B C1orf115 C2 C4orf33 CADM4 CCAR2 CCNA2 CD44 CD84 CDC16 CDH1 CEBPG CEP89 CIMAP2 CKAP2L CLASP2 CLINT1 CMTR2 COPS5 COQ5 CSRNP1 CXXC1 CYP26C1 DDO DDX11 DDX27 DHRS12 DOCK7 DPM1 DSCC1 EGFL7 EHD1 ELP4 ENY2 F2RL3 FAM8A1 FANCE FASLG FBXO21 FCN3 FRS3 GM2A GMPPB GNA14 GNPAT HIBADH HMGN4 HORMAD2 HPN HSPB1 HSPH1 IDUA IFNA16 IFNK IGFL4 INTS10 JMJD4 KCNK13 KIAA1671 KRT81 LIN9 LRFN2 LRRC42 LTBR MAEA MAP1LC3A MAPK8IP3 MEF2D METTL25B MIDEAS MND1 MON1B MTURN NAA35 NSUN3 NSUN4 OR1L4 OR2AG1 OR5T2 OSBPL1A OSCAR PCNX3 PDE8B PDK3 PHF23 PIK3R4 PLCXD1 PMPCB POGLUT1 PRDM12 PRDX4 PRKAR2A PRKDC PRMT3 PRPF38B PRR19 PTK2B RABGAP1L RABL3 RBIS REEP1 RIMKLA RNASE2 RP1 RPRD1A RRM2 RTN2 RTN4RL1 RUNDC1 SEPSECS SERPINE1 SF3A3 SLC11A1 SLC25A26 SLC30A8 SLC39A11 SMARCA1 SMIM19 SMIM45 SOX7 TINCR

Column: pone.0117658.s005.xlsx-Sheet1-Unnamed_1
Genes (135): ABCA4 ACBD3 ACP7 ADAMTS2 ADM AGTR2 AIF1L AMPD3 AQP3 ARHGAP32 ARMC12 ATP10D AUNIP BATF BKGD C12orf76 C2 CA2 CARF CASP3 CCNA2 CD163 CD163L1 CD200 CD33 CD4 CD68 CD84 CDCA5 CDKL5 CDKN3 CEBPG CENPF CENPK CEP55 CEP97 CES2 CHPT1 CIP2A CKAP2L DAPK1 DEAF1 DSCC1 EGFL7 ERP29 F2RL3 FAM133B FAM194C FANCE FLNB FNTA FPR1 FZD3 GLRX5 GPATCH1 GPR132 GPX6 GZMH HAMP HASPIN HEMK2 HMGCS1 HSPB1 HTR1A IFI44L IL20RA IRX2 KANK1 KCNF1 KCTD1 KIF11 KIF21A KLHL2 KLHL27 LAMA3 LDLRAD3 LETM1 LGALS13 LILRB4 LMAN1L LONRF1 LRFN2 LRP1B LSG1 MAPKAPK3 MELK MERTK MIMS2 MINPP1 MND1 MTAP MTHFR MTURN MXD3 NAP1L4 NCOA3 NDFIP1 NELL2 NFIB NUP85 NXPE4 OR1C1 OR2AG1 OR5L2 OSBPL1A OSGIN1 PGAP1 PLIN2 PPP6R3 PRC1 PREX1 PRR15 PTGIS PTK2B RAB40B RACGAP1 RAD51AP1 RAP2C RASGRP1 RFPL4B RNASEH2A RPL22 RRM2 RSAD2 RTEL1 SASH3 SFRP1 SHISAL2A SLC11A1 SLC16A9 SLC1A3 SLC25A2 SLC30A8 SLC48A1 URAD

Column: pone.0117658.s005.xlsx-Sheet1-Unnamed_2
Genes (134): ABI2 ACSL1 ADAMTS2 ADRA2A AMPD1 ANKRD30BL ANKRD65 AP1B1 ARID5B ARK2C ARMCX2 ARNT2 ASPM BTRC BUB1 CABS1 CAPN8 CBX7 CCDC74A CCNB2 CCR6 CDCA5 CDKN3 CEP55 CFAP91 CHRD CHRM5 CILP CKAP2L CLIC6 CMC2 CNEP1R1 CTSZ CYP19A1 CYP4F12 CYP4F22 DDX41 DELE1 DLGAP5 DNAH2 DRC3 EFCC1 ELF5 FAM171A1 FAM20A FAT2 FBXW12 FGD3 FSD1L FUT7 GABRP GATA1 GEMIN4 GLA GLRX GNAL GNG7 GPATCH8 GREB1L H2AC14 H2AC6 HAVCR2 HID1 HMGCS1 HMMR HNRNPA0 HNRNPM HSPA4 IFI30 IGFALS IL27RA INKA1 INPP4B KDM4B KIF4A KRT15 LAPTM5 LGR6 LIAT1 LY6G5C LYPD6 MAVS MEOX1 MMP9 MND1 MRPS7 MTX2 NCAPG NCOA3 NFKBIL1 NRXN2 NTRK2 NUSAP1 NUTF2 OR2M4 OR51M1 OR6C65 OR6Q1 OXTR PCNP PGRMC2 PLCD3 PODXL POLQ POLR2A POMP PPP1R2B PPWD1 PRC1 PRDX3 PSAP PTHLH PTTG1 R3HDML RACGAP1 RAI2 RGMA RGS22 RPS15A RPS9 RRAGA RSPH1 RUNX1 SCN4B SFRP1 SLC16A3 SLC29A1 SLC7A5 SMIM11 SMUG1 SNX1 SYNE3 TOP6BL VIRMA

Column: pone.0117658.s005.xlsx-Sheet1-Method_2
Genes (145): AASDH ACAD8 ACADM ACBD6 ACTL6A AFF3 AFTPH AGT AKAP11 AMH ANGPTL2 ANHX ANKRD33 AP4S1 ARHGEF15 ARL8B ATP5MC2 ATP6V0A4 BCL2L13 BDP1 BLOC1S1 BNIPL BUB1B C2 C4orf33 CADM4 CCAR2 CCNA2 CD4 CD44 CD84 CDC16 CDH1 CEBPG CIMAP2 CKAP2L CLASP2 CLBA1 CLINT1 CMTR2 COPS5 COQ5 CSRNP1 CXXC1 CYB5R2 DDO DDX11 DDX27 DHRS12 DOCK7 DPM1 DSCC1 EGFL7 EHD1 ELP4 ENY2 F2RL3 FAM131A FAM8A1 FANCE FASLG FBXO21 FCN3 FRS3 GM2A GMPPB GNA14 GNPAT HIBADH HMGN4 HORMAD2 HPN HSPB1 HSPH1 IDUA IFNA16 IFNK IGFL4 IGSF5 INTS10 JMJD4 KCNK13 KIAA1671 KPNB1 KRT81 LIN9 LRRC42 LTBR MAEA MAP1LC3A MAPK8IP3 MEF2D METTL25B MIDEAS MND1 MON1B MTURN NAA35 NSUN3 NSUN4 OR1L4 OR2AG1 OR5T2 OSBPL1A OSCAR PCNX3 PDE8B PDK3 PHF23 PIK3R4 PLCXD1 PMPCB POGLUT1 PRDM12 PRDX4 PRKAR2A PRKDC PRMT3 PRPF38B PRR19 PTK2B RABGAP1L RABL3 RBIS REEP1 RIMKLA RNASE2 RP1 RPRD1A RRM2 RTN2 RTN4RL1 RUNDC1 RWDD4 SEPSECS SERPINE1 SF3A3 SLC25A26 SLC30A8 SLC39A11 SMARCA1 SMIM19 SMIM45 SOX7 TINCR

Column: pone.0117658.s005.xlsx-Sheet1-Unnamed_4
Genes (142): ABCA4 ACBD3 ACP7 ADM AGTR2 AIF1L AMPD3 AQP3 ARHGAP32 ARMC12 ATP10D AUNIP BATF BKGD C12orf76 C2 CA2 CACNA2D1 CARF CCNA2 CD163 CD163L1 CD200 CD33 CD4 CD68 CD84 CDCA5 CDKL5 CDKN3 CEBPG CENPF CENPK CEP55 CEP97 CES2 CHPT1 CIP2A CKAP2L DAPK1 DEAF1 DSCC1 EGFL7 ERP29 ESPL1 F2RL3 FAM133B FAM194C FANCE FLNB FNTA FPR1 FZD3 GLRX5 GPATCH1 GPR132 GPX6 GZMH HAMP HASPIN HEMK2 HMGCS1 HSPB1 HTR1A IFI44L IL20RA IRX2 KANK1 KCNF1 KCTD1 KIF11 KIF1A KIF21A KIF4A KLHL2 KLHL27 LAMA3 LDLRAD3 LGALS13 LILRB4 LMAN1L LONRF1 LRFN2 LRP1B LRTM1 LSG1 MAPKAPK3 MED17 MELK MERTK MIMS2 MINPP1 MND1 MTAP MTHFR MTURN MXD3 NAP1L4 NCOA3 NDFIP1 NDOR1 NELL2 NUBP1 NUP85 NXPE4 OR1C1 OR2AG1 OR5L2 OSBPL1A OSGIN1 PGAP1 PLIN2 PPP6R3 PRC1 PREX1 PRR15 PSMB7 PTGIS PTK2B RAB40B RACGAP1 RAD51AP1 RAP2C RASGRP1 RFPL4B RNASEH2A RPL22 RRM2 RSAD2 RTEL1 SAP25 SASH3 SCUBE2 SFRP1 SLC11A1 SLC16A9 SLC1A3 SLC30A8 SLC35D2 SLC48A1 SPANXN4 URAD

Column: pone.0117658.s005.xlsx-Sheet1-Unnamed_5
Genes (138): ABI2 ACSL1 ADRA2A AMPD1 ANKRD30BL ANKRD65 AP1B1 ARID5B ARK2C ARMCX2 ARNT2 ASPM BTRC BUB1 CABS1 CAPN8 CBX7 CCDC74A CCNB2 CCR6 CDCA5 CDKN3 CEP55 CFAP91 CHRD CHRM5 CILP CKAP2L CLIC6 CMC2 CNEP1R1 CTSZ CYP19A1 CYP4F12 CYP4F22 DDX41 DELE1 DLGAP5 DNAH2 DNAH6 DRC3 EFCC1 ELF5 FAM171A1 FAM20A FAT2 FBXW12 FGD3 FREM1 FSD1L FUT7 GABRP GEMIN4 GLA GLRX GNAL GNG7 GPATCH8 GREB1L H2AC14 H2AC6 HAVCR2 HID1 HMGCS1 HMMR HNRNPA0 HNRNPM HSPA4 IFI30 IGFALS IL27RA INKA1 INPP4B KDM4B KIF4A KRT15 LAPTM5 LGR6 LIAT1 LY6G5C LYPD6 MAVS MEOX1 MMP9 MND1 MRPS7 MTX2 NCAPG NCOA3 NFKBIL1 NRXN2 NTRK2 NUSAP1 NUTF2 OR2M4 OR51M1 OR6C65 OR6Q1 OXTR PCNP PGM5 PLCD3 PODXL POLQ POLR2A POMP PPP1R2B PPWD1 PRC1 PRDX3 PSAP PTHLH PTTG1 R3HDML RACGAP1 RAI2 RGMA RGS11 RGS22 RLN2 RNFT2 RPS15A RPS9 RRAGA RSPH1 RUNX1 SCN4B SFRP1 SLC16A3 SLC29A1 SLC7A5 SMAD4 SMIM11 SMUG1 SNX1 SYNE3 TOP6BL VIRMA
